Paper: PMC5324230 (part 1 of 2)
Source: Rummagene, which extracts columns of genes from supplementary tables. Genes are given as human symbols even where the study used another organism, and not in the table's order.

Column: 12920_2017_248_MOESM4_ESM.xlsx-GC-Hypersens_vs_Control-UCSC_RefGene_Name
Genes (1444): EFNB2, TUBGCP6, IRF4, GALNT6, SSBP2, WNK1, TBC1D8, FOS, MEX3A, LRRFIP1, RIPOR1, DAPP1, MNT, CLVS1, OTULIN, CARHSP1, CACHD1, MKX, SLC10A5, BFSP1, TBC1D16, HOXB2, HTR2C, PIP4K2A, DUSP16, EIPR1, CCNY, GNB1, HEATR9, SHANK2, KDM6B, ESRRB, ARHGAP10, VASH1, PRKCH, ANKRD26, CFDP1, S100P, CHRNB1, EFCC1, FBLL1, ERN1, ANO4, DGKZ, CYSTM1, RAB6B, UQCC4, PPFIA4, QPRT, SNX8, SCUBE1, CD160, IL23R, TASOR, ABCA8, SMCO4, IGFL1, CMC1, AHDC1, TSPEAR, IFI30, COL9A3, RUNX3, C1QTNF4, CARD11, KCNJ8, AXIN2, CPNE5, TMEM165, ZNF831, MCMBP, TOR1A, BLVRA, PPP1CC, PPM1H, LTF, REM2, VARS1, STING1, ULK4, LCE2A, WFDC5, SLC39A1, VWA8, VPS37C, ARF5, PCDH17, FARS2, DAB2, EBF3, LOXL2, TRIM27, TTC28, PRAG1, CDH1, BAHCC1, EPAS1, SLFN12L, TASL, IRF8, PHF13, RB1, RHBDL3, C1orf54, GDPD5, RBM33, UBIAD1, SPNS2, ZNF528, KRT32, N4BP1, PLEKHA6, HHLA2, ABCB6, KSR1, VTCN1, NNMT, RCSD1, CDH9, CDC42EP4, MMRN1, C1GALT1, FOXI2, ATP10A, TG, RAI1, OSBPL6, NLGN2, AFF4, BTD, CDC42EP3, ERI3, ZFPM1, PROCA1, ALPK3, AHRR, UVRAG, MEGF6, PSG9, GSC, KLHL18, OR5B12, CDK2AP1, POU2F1, CD70, CARS2, MAN1C1, SLC7A14, CREB3L2, CAMTA1, HPS6, DDAH2, WFDC9, DUSP2, TMPRSS13, HBEGF, AK3, ZHX2, KNCN, SPIDR, MRM1, SLC11A2, ZNF362, EVA1B, TMEM43, GHR, GALNT5, BTNL2, SGTA, FGFBP1, DAB1, SLC49A4, FCGBP, TNF, FLRT2, OR5A1, RFX7, MEF2D, FAM53B, TNFRSF1B, ARHGDIB, GPC6, AFF1, RAVER2, RAD21, SSB, MMP8, RORB, RIN1, GCNT2, KRT75, CAPN5, CDH5, PGPEP1, SLC6A17, ABRACL, FER, TRIM8, SH3PXD2B, CSNK1A1L, ACKR3, GYG1, NEDD9, ZMIZ1, ZNF69, COL23A1, HOXB3, OR1E2, DGAT1, S100A16, UBALD2, NAV2, DSCAML1, TXNDC11, SDK2, ADCY7, CRTAC1, AIP, KCNJ6, LASP1, ENC1, UNC13D, CCNL1, ZFAT, C1QL4, ANKRD46, IL20RB, CDC42BPB, SLC20A2, TSPYL4, TRPM2, SHF, USP43, PHGDH, PIK3CD, CYP27C1, RESF1, WDR90, NYAP2, MLXIP, DIP2C, PRDM8, XYLT1, COX4I2, GAS7, FPR2, MDFI, HPGDS, MSANTD1, TUBA4A, CBLN4, EGLN2, CRLF1, PLET1, RBP5, RFTN1, CDH15, EPN3, LRP3, ZCCHC24, ZBTB7A, ERI1, FAM78B, ITPR2, FAM91A1, CBX5, SRPK2, ZNF835, TGFBI, PIK3R5, ELMOD2, ECE1, C20orf141, LOX, PPP1R3E, ZNF488, NFIA, ROBO3, TPPP, LYPD6B, SLC25A24, STX1B, TMEM63A, MAPK13, WHAMM, INAVA, CTDSP2, RORA, TRAF2, MAP7, EXOSC7, BRF1, EHD4, PLD2, ST3GAL2, IBTK, SCARB2, TTLL5, TIMP2, DGKE, ADPRH, FAM167B, PTGS2, PDGFRA, HDAC4, ADRA1B, MLLT1, KIAA0753, SH3TC1, CCDC12, HRH2, YPEL4, CLIC1, SIK3, GLB1L3, NUAK1, CAMK1G, DOK4, JAZF1, STAT5B, PRPF19, ARHGAP27, LMO4, TNXB, DIP2B, PER1, ASCL1, GGTA1, SSH3, MSX1, KLHL6, PGK2, ZNF787, TOR3A, CD9, KCTD2, WDR72, AKAP6, PSTPIP2, BCL9, SLITRK3, AATF, STAT5A, DCPS, RPS6KA2, DHX58, SKAP2, ACSL1, CRYL1, BTG4, USP25, CMIP, TAF1B, ITGB5, SH3BP4, SMYD2, UBR4, CUX2, IL36G, F10, CLCN6, LAMB4, NTNG2, RXFP4, GSTP1, LPAR2, BOC, UBE2N, FBXL18, ETV6, STOML1, JCAD, LINGO3, MROH6, CLDN15, DAB2IP, CFAP161, LAMP3, OVCH2, FBXO17, MAP3K5, SLC38A11, GLIS1, NEDD4, NTPCR, PLVAP, HTRA4, SWSAP1, NXPH4, COMMD3, MGAT5B, FCHSD2, FOXJ1, FBXL15, ANKRD33B, PRIMA1, CRTAP, ARMC9, TRIM63, TSPAN1, CEL, EPHA2, HMX2, WRAP73, SLAMF7, ZBTB2, SLC25A12, GDF10, ONECUT3, WDR37, DENND11, RAB3D, ALOX15, RAB38, PIK3R2, PKNOX2, GRM4, NHERF1, HSD3B1, PRKCA, C6orf132, NEK8, PNOC, ZNF300, BICRA, RPH3AL, RAPGEFL1, PIP4P2, OLFM4, PIGV, GBE1, OR10Z1, CSMD2, H2AC16, LOXL4, ADORA3, ELMO1, TVP23A, FAM110B, MTARC1, CPA3, TOPAZ1, NPHP4, TP73, ZDHHC23, ALDOA, USP35, LGALS3, GASK1A, SPARC, TAFA2, USP47, DPEP2, SYNJ2, LARP1, FAM219B, OTX1, C1orf53, GP9, ARHGAP21, MBD6, DCAF12L1, SYDE1, TRIO, DERA, NR4A2, COL5A1, AVIL, ROBO4, TRIM42, CRABP2, LAPTM5, AMBRA1, THBS4, TRIM40, LRP4, MEIOC, ASB2, LCK, CPOX, SLF1, GPRC5B, EGR3, SUPT3H, ZNF792, KCNN4, PELP1, LPCAT1, IHH, PGD, MPO, NR2C2, CHN2, PLXNA4, SNX29, FAT1, KRT9, PFN3, AFG2A, IGSF21, LTBR, IL1B, SIPA1L3, HECA, PRKG2, ZNF395, ZNF625, ZSWIM5, JAML, CERK, CNR2, LPIN2, SLC12A9, GMPR, LZTS1, ZNF225, F12, GAPT, C7, SLC25A15, JAK1, NR1H4, YIF1A, ECT2, FLI1, KCNIP1, RXRA, PRKRIP1, MISO1, ADCY5, ARL5C, RACK1, MYH15, SCHIP1, CDR2, ATL3, MGAT5, ROPN1L, SORCS3, DYNC1H1, GPX3, ERC2, PAFAH1B1, TNIP1, RETREG2, NTAN1, ZSCAN12, FBLN5, ARMCX4, IRF1, STAMBPL1, UQCC2, DUSP22, LRIG1, ACY3, TNFAIP3, CLINT1, DRD5, ATP6V0A2, FRMD8, ZBTB18, YTHDF2, HCN4, S100A10, LHFPL2, DEFB128, SERINC5, LRRC58, CD1C, DRG1, SLC29A3, ADORA2B, PER2, GNG12, TASOR2, NCKAP5L, RAB42, KAT6B, THSD7A, TAS2R38, QSER1, KCTD5, DOCK2, NLRC5, DTHD1, RAB19, GREB1, LRRC45, CRIM1, MXD4, HOXB4, HLA-DMA, RYBP, MEIS1, RADIL, LZTS2, WDFY1, POLR2E, KLHL30, TMEM140, F2R, CSRNP1, CXCR5, LCT, SOX13, CRTAM, RAC3, STIMATE, CTSZ, CAPN13, KCTD10, KDM5B, CXXC5, TCEA2, SPATA6, OR2H1, MYO5C, SLC44A4, ARRDC1, KCNT1, AGBL3, LETM2, DOCK5, MYO10, SCAF8, KL, WDR33, POMT2, STUM, VPS45, TBC1D23, TENM4, TTBK2, PDZRN3, KCTD12, FASLG, TAF4, SARM1, EBPL, NACC2, CABP7, CLEC3B, ZSCAN16, DNAAF5, CAVIN1, HK2, S100A9, NCLN, NR2F6, FOXJ3, HSPA1B, WNT4, KIF13B, PON1, CHD7, TBCD, FIGN, ANTXR1, CCL18, LINGO4, RNF220, ANKRD44, MAP3K6, FMN1, KLF5, LRRK1, FAXDC2, LHX9, PTGER4, SEC31B, OAT, CLPTM1L, FOXK1, GPR176, SFRP2, CCDC88B, BICC1, ARK2C, SHC4, SERPINA3, TIE1, HOXA9, DOK6, NID1, DRAM1, PPP5C, XDH, HSD17B8, CIMIP5, ACAP1, UBR1, SPSB1, LRRC47, PLXDC1, FAM50B, KLF13, ABHD4, ARHGAP22, FFAR4, APOBEC3B, TENT5A, ZBTB38, CLYBL, TUBGCP3, PNPLA2, HGSNAT, RAPGEF1, RBFOX3, MTHFD1L, NRF1, SLC16A7, NEUROG1, SGK2, GRK2, NAPG, EEF2, CXCL2, TRIM46, KDM1B, IL10, ATF7IP, PLXND1, ITGA2B, FLII, DEFA6, SASH1, TTYH3, ADGRB1, PLA2G4A, SEC16B, TMEM37, P4HB, SORD, C3orf18, ZFYVE21, MGP, LEP, PDE1C, FURIN, LRATD1, PRMT8, STK10, ZNF598, LMTK1, QSOX2, SLC12A7, KLHL23, MTM1, SPZ1, ARFGEF1, PELI2, SLC43A1, B3GNT7, PCDH20, CTSK, STOX2, SIAH2, ALPI, LONRF2, NEURL1, SLC40A1, SESN1, SYCN, MTHFD1, AMPD3, NCMAP, VSIG2, PLEKHG1, IPO9, ZNF609, HEG1, PIEZO1, GAK, ALOX5, TADA2B, TTC19, MAP2K2, COTL1, SLC19A1, PCNT, MUC12, POLK, RCOR1, PRRC2A, IL22RA1, VPS37B, CD302, ARHGAP20, ARHGAP19, TMEM106A, FLT3, PPP1R1C, WDR45B, KCNA3, SLC17A9, NPLOC4, CHIT1, NINJ2, CHL1, SPATA33, TREML2, NMUR1, BRDT, BARD1, MEGF8, BTNL9, ZNF496, ARHGAP18, B3GNT2, DPYSL2, ABCC12, PITPNM2, RBBP5, DRC10, AHCY, GIPR, C19orf38, TMEM39A, PMVK, KCNG1, LAMC3, WASL, PPP1R14B, RNF144A, SMIM11, GATA4, PHACTR1, RAC2, DHX29, ADGRD1, ZNF785, HCRTR2, GPR37L1, SOBP, TM4SF4, TNS1, NAPA, TIGIT, SLC16A5, RGS10, SLC6A7, BFSP2, CFTR, NOL4L, IFFO2, SETD1B, GNMT, ILDR2, LBH, MT2A, SFXN1, NBEA, MMP14, CLNK, TRIM71, TEF, HAPLN4, IL27RA, TDP2, SNX25, INPP5A, MARK4, GBP2, MBOAT2, NKX2-3, PHGR1, ACTN4, ARHGEF3, SLC15A4, TBX21, FGF6, CEMIP, MBOAT1, PXDN, VWF, AJUBA, WIPF1, EHF, IGF2R, FAM89A, CASR, ZNF418, ADAM32, ATP4B, NOC2L, SORL1, ZNF75A, PCSK5, VPS37D, RAPGEF4, SCAND3, BANF2, SPTLC2, CPLX2, SMCO1, GNA12, TMEM127, CST6, KIAA1549L, TMEM141, NKX6-2, NAGK, ITGA5, RARG, IGF2BP3, CD81, DLEU7, GPR139, ACTR1A, ZFPM2, SDCCAG8, TEAD3, ARL15, LMF1, CFAP77, SMAD3, ZFAND2B, CCDC102A, MYO1G, STAG1, GALNT9, DKK4, ZNF704, CNNM4, TBL1XR1, ZNF518B, MICU2, PLXNA2, HCN2, LDLRAD1, FHL3, TMEM240, CD6, FAM24A, RGS6, ADCY4, PIGR, CCDC85C, RTP5, CD1D, TMEM132D, NYNRIN, CLN5, TSC22D3, IFI44L, ARL3, MCC, CABCOCO1, H6PD, MATN1, APOC2, UBXN2A, TRIM62, RTN4RL1, PXK, GALK1, SRP68, NEURL1B, PAQR3, TTC23L, OPA3, NSMCE1, WNT9A, COPG1, PRICKLE2, ADHFE1, WDR20, BLOC1S5, RBM20, TRPM5, TNS3, ZBTB7B, DCAF5, ESRP2, VASP, HLA-DQB2, IFITM3, SAMD4B, CYP4F22, DBP, ANKS1A, FGF17, TRA2B, C6orf62, SUFU, ATXN2, SOAT2, TSC22D1, DBF4B, RFX1, GLMN, CLASP2, PTGDR2, ANKRD30B, CCDC174, CEBPE, SLC9D1, BCL2L15, CIBAR2, PIGZ, DHRS3, IGDCC3, COL4A1, ZNF606, CYRIA, SIGLEC15, NAV1, PBX1, NYAP1, JARID2, ROGDI, ADAMTS17, DOP1B, PAPLN, FAM169A, STK24, CD2AP, KLHL22, FRYL, MPP2, NTHL1, PRMT7, PAK2, PDIA6, ST3GAL5, CDH22, ACSS1, ARNT2, CACNA1E, ZCCHC10, ADCY9, PRR12, SLC25A30, APCS, LOC728392, PLEKHA7, MEGF11, LCP1, GPR173, CHD9, FUT4, FRMD6, SHANK3, NUP93, LPIN1, BAIAP2L1, ELFN1, SIN3B, KIF14, ISL2, RFPL2, ZSCAN1, IGFBPL1, MCPH1, KLHDC7B, LTN1, TUBB1, SATB2, HLA-DOB, D2HGDH, RIN3, SOD3, UBE2F, GFOD1, FRMD4A, IFNG, PECAM1, ANP32A, TRAM2, MYO1D, HEATR6, F2RL1, DLK1, SPSB4, KIF26B, RPS6KB2, ZBTB12, CPLANE2, UNC13C, OR8U8, KLHL29, E2F3, RIMS3, SPATS1, FNIP2, MTURN, KLHL8, SLC38A2, SRGN, GABARAPL1, MCOLN2, BARX1, ACSM1, TRERF1, ELK3, CASQ2, DDX56, CBFA2T3, MRPL16, KIAA1755, TK2, ARHGEF10, TLN2, NOB1, IGFBP4, MLIP, ACTC1, NUCB2, TFAP2A, SFSWAP, SKI, CDC5L, MFAP4, FGF2, PER3, SLFN13, BHLHE40, STAB1, HOXC4, IWS1, CGAS, NHSL3, FTSJ3, GLP2R, STARD9, MVB12B, DNAJC6, SKOR1, B4GALT6, IRF2, TGFBR3, MACROD2, R3HDM2, WNT10A, SPATA2L, SMU1, ALKAL2, ANO2, LMX1B, LRPAP1, VSTM1, OCSTAMP, RCVRN, PRDM11, AGTPBP1, BSN, MAGEE2, SWAP70, AMOTL1, RSPRY1, PTPRCAP, KXD1, PHLDA3, LRP5, CLEC11A, KCTD13, SLC25A41, HSD17B11, RNF112, IRF6, ZC3H12D, SLX4, DNASE1L3, ANKRD11, TLK1, ZNRF1, JAM2, GOLT1A, GLI3, KCNH3, SPMIP7, NADSYN1, SLC6A19, SH3BP5L, FOXO1, CPNE2, TAMALIN, TRIM29, SKIDA1, ANKH, LHFPL6, AQP1, SPEF1, MFHAS1, SH3PXD2A, PPP4R2, TECR, SLCO2A1, PCMTD1, UBAC1, H2BC5, MERTK, CCDC33, GXYLT2, ITGAE, CNBD1, ARID5B, COBL, ASPHD2, AIM2, RIMBP2, DNAJC5, ZC3H18, DTX1, TP53I13, PRR15L, GALNT2, EFNA5, CEP72, TIAM2, MPG, PLD5, ZNF492, CLEC17A, LGALS2, SYTL3, FYN, CREG1, ALDH2, RAB31, MAP3K14, FZD4, SGIP1, P2RX1, NFIL3, GRAMD4, DEDD2, PLA1A, LIAT1, MAML2, PRDM13, AKAP1, BNIP3, IQGAP2, ZFC3H1, CCDC8, PCBP4, EBF1, NRIP1, RPP21, SLC25A29, SNTB1, ALOX12, RUNX1, NTN1, TPH2, SGPL1, AKAP5, STK40, ROR2, CIITA, NIBAN1, GLI2, HEXIM2, PIP5K1C, PTEN, NOTO, LRRC41, ADARB2, IQGAP3, C20orf96, FITM2, PRR23C, PDE7B, CCDC88C, TOX, TTC7A, NANOG, DNAJB6, HIVEP1, ZDHHC5, OR52M1, ROBO2, ITGB7, NOD1, CD248, ETS1, SH3RF3, C1orf21, PRKCE, TMEM120B, VAX2, HYCC1, ZFR, EIF4G3, VWA7, GABBR2, LRRC8C, LAPTM4A, MYH10, FHIP1A, ZCCHC8, FTO, HHEX, ANKS3, SPON1, ZNRF2, PIMREG, ALMS1, ZSCAN9, LGTN, KIAA1614, CD300LB, VOPP1, SLC25A23, ASAP1, ANK2, KDM4B, ZFYVE28, KIF21B, PHLPP1, IPMK, SLC43A2, COX10, KIAA0513, ANKRD29, FILIP1, VSTM2A, ARSD, BAZ2B, DOK1, KCNK18, PRM3, PRDX6, IFNGR2, ASIC2, TMEM167B, UPB1, ST8SIA1, GAL3ST3, EPS15L1, PAX5, CIB4, CLDN16, VAT1, SDK1, CLCNKB, PPM1L, ZFP42, ZNF423, HTRA1, USP30, OR10J1, TCF7L1, ANKFY1, CSPG4, B4GALT5, CIART, ITPKB, RIGI, RNF183, SMS, DENND3, GRPEL1, EFCAB12, OR5AU1, NIPAL3, GRHL2, DPPA4, VIPR2, PEX14, CEACAM16, KIRREL1, KRT38, CPT2, ZBTB32, PMAIP1, PIP, KAZALD1, PYCR2, USP36, CACNA2D4, SACK1F, RHEB, KLF7, FOXP1, CALML3, FGF11, MTMR12, SH2D7, PLXNA1, LAMB1, SYNGAP1, ZBTB47, LMO2, DGKI, NECTIN4, CRISP3, UTRN, MEST, ARID3B, MTNR1B, FADS6, XXYLT1, TMEM273, CHIC2, BCAT1, GSTM5, GALNT12, CPLX1, PCF11, KCNE1, RNF150, PCNX2, CCDC106, WDR88, SLC4A1, SRSF3, IKZF4, PLSCR3, NDST3, BLTP3A, ZC3H12C, OR6F1, ANKRD40, POU6F1, CA9, CCR1, PPM1F, PGLYRP2, CCND2, H4C13, RAET1E, SCIMP, PBX2, NALCN, KIAA1217, MYOG, PIK3C2B, FBXO39, RASGEF1A, ITGA8, WDR73, TM9SF4, ST6GALNAC2, ABTB2, CCM2L, FOXG1, LOXL1, TBC1D14, LDB1, CFAP107, NADK, EMC1

Column: 12920_2017_248_MOESM9_ESM.xlsx-Differentially_Methylated_Sites-UCSC_RefGene_Name
Genes (68): HCAR1, TK2, SLC6A18, TCERG1L, PRKCH, WDR97, SESN1, SOCS2, NAALADL2, HADH, SERPINB9, FBP2, ZFX, SLC6A1, ZNF609, MSS51, EN2, PRSS3, SPACA6, IFT140, TLR5, SPIB, COX10, ITGAE, AEN, ZAP70, TMEM244, FADS2, RIPOR2, GIMAP7, VWF, OVCH2, FAM107B, FXYD2, FAM234A, AXIN2, IGF1R, ALLC, PON1, DIP2C, MT1X, SLC25A43, GATM, TMEM45B, RRS1, PACSIN1, SERINC2, FAM227B, SLC2A1, ZMIZ1, SLC35A5, ARPC1B, GAREM2, BRD1, TXK, BRD3OS, RUNX3, MAN2B1, SNTB1, PAG1, CSNK1G2, XKR6, AP2A2, APOB, TBCD, DEAF1, PPP2R5A, RAB38

Column: 12920_2017_248_MOESM7_ESM.xlsx-ME-CFS_Biomarkers-UCSC_RefGene_Name
Genes (1368): SEC31B, DGKZ, CPA3, LEP, GLMN, SSH3, FBXO39, MGP, FOXI2, LMO4, FFAR4, SGPL1, SERPINA3, CD81, STIMATE, KSR1, SNX25, ZBTB38, TTBK2, VAT1, NAPG, SH3PXD2B, MBD6, LAMP3, TADA2B, GDF10, APCS, NBEA, RBM20, UPB1, KL, SDK2, RAET1E, MEIS1, STAT5A, PIP4P2, PLA1A, SYNGAP1, ACTR1A, ZNF488, CSRNP1, FGF17, FRMD8, FNIP2, ERI3, VSIG2, PMAIP1, CPNE2, LAPTM4A, GPX3, CDH9, VSTM1, OVCH2, SYCN, GDPD5, CLINT1, FPR2, STAB1, MARK4, SMYD2, TMEM240, NAV2, SUPT3H, CRTAM, CDC42EP4, C20orf141, KRT9, VAX2, TRIM63, GPRC5B, DOCK2, DRC10, SLC20A2, GNB1, B3GNT2, CSPG4, RAB42, GPC6, SLC6A17, TNIP1, PLEKHG1, MVB12B, PLSCR3, TRAF2, PON1, USP47, GRHL2, TIAM2, WFDC5, CYP4F22, ARHGAP27, ADHFE1, ZC3H12C, MICU2, TIMP2, PRRC2A, ACTN4, NCKAP5L, ADCY9, F10, MFAP4, S100P, SFXN1, PIK3C2B, JAML, HHLA2, RIN3, KLHL23, PIK3R5, EPHA2, RAC3, TRAM2, SH2D7, CXXC5, NHERF1, STK24, ZFAND2B, LRP4, LPCAT1, PPP1R14B, MAP3K14, MAGEE2, JAM2, IGFL1, SLC39A1, SKAP2, DDAH2, ENC1, ZSWIM5, NUCB2, WDR88, DRD5, SOX13, WNT10A, DHX29, ITGA5, TMEM167B, ARL3, SETD1B, KAT6B, HEATR6, LAMC3, ATP4B, HCN4, RNF150, WNK1, SRGN, LRRC8C, ZNRF1, LMTK1, ZSCAN1, SLC6A19, EIF4G3, ACY3, ADAMTS17, PSG9, ANP32A, DRAM1, SEC16B, CSNK1A1L, VWF, SCIMP, PRICKLE2, MSANTD1, PRR12, NINJ2, GPR176, DOK6, RAPGEF1, HHEX, FOXJ1, OR8U8, MYH15, FYN, TREML2, FAXDC2, TENT5A, GLP2R, PTGS2, FER, MTM1, TLN2, IL20RB, ARL15, EPAS1, DRG1, FZD4, LAMB1, ROR2, PIGR, PBX2, CCDC106, SPON1, ZNF225, APOC2, P4HB, CDR2, STARD9, C7, GPR37L1, CIBAR2, ACSL1, RGS10, FTO, KIAA1614, KIAA1217, CBX5, BAHCC1, ARK2C, ANKRD26, OTX1, DNAJC6, PIK3CD, GABBR2, ADGRB1, PRDM13, POMT2, CCDC174, CPLANE2, CRISP3, CCDC85C, KDM5B, GHR, TNFRSF1B, DAB2, D2HGDH, PLXDC1, MRM1, LGALS3, KCTD13, EEF2, SLC44A4, SLC49A4, RASGEF1A, ANKRD44, FAM53B, PGK2, FOS, ZNF785, EBF3, TVP23A, OR6F1, FAM50B, FAM89A, DERA, ROBO3, ELK3, RNF183, TM9SF4, MROH6, UNC13C, ZCCHC24, SFRP2, DSCAML1, XXYLT1, LZTS1, PLVAP, ROBO2, TBCD, LHFPL6, PIP4K2A, ZNF362, CLEC3B, YIF1A, MGAT5B, ST3GAL5, CYP27C1, RFTN1, OR52M1, LCK, E2F3, STING1, ANTXR1, DOP1B, CYSTM1, VIPR2, ASCL1, GLI3, PRKG2, MPO, HBEGF, TASOR, HSPA1B, BFSP1, SPATA6, ACAP1, IRF6, SLF1, DPEP2, DAB2IP, CTSZ, ANKRD46, ETS1, ANKS3, TRIM62, PER2, RCVRN, QPRT, PPP1R1C, RBBP5, PPP5C, BLOC1S5, CLCN6, LOX, ARHGAP22, TCF7L1, NACC2, UBE2N, IL27RA, MCPH1, GNMT, CTSK, SPARC, LOXL1, OR5AU1, SLC43A1, RIN1, NFIA, RYBP, DPPA4, SLC16A5, WDR33, PROCA1, ITGAE, IGSF21, KCNN4, CABP7, KLHL22, TRIM71, FURIN, ZCCHC10, LTN1, GRPEL1, PEX14, RBP5, POLR2E, SLC11A2, EMC1, LRRC45, P2RX1, KCTD2, PHGDH, CIART, WDR20, SH3RF3, DGAT1, NR1H4, NRF1, NUP93, LARP1, MTHFD1L, TBC1D8, GALNT12, MEST, SPMIP7, BTG4, H4C13, VSTM2A, FAT1, IGFBP4, DKK4, AFF4, ZNF609, AKAP1, CCDC33, CEL, KRT32, GAPT, WNT4, ZC3H12D, RIGI, EXOSC7, SYDE1, NPHP4, SLC4A1, SPSB4, FMN1, MTMR12, STAG1, ARSD, GCNT2, BOC, TPPP, TRPM2, SCHIP1, NID1, LCE2A, HEG1, GABARAPL1, INPP5A, CRABP2, CIB4, SLC12A9, OLFM4, RNF220, SACK1F, UQCC2, MTARC1, C6orf62, ITGA2B, SPZ1, FGF6, MMP8, HCN2, IPMK, TUBA4A, PNPLA2, CACNA2D4, PIK3R2, QSOX2, ALDOA, IQGAP3, SMAD3, NEDD4, ESRRB, ADCY7, SCARB2, GALK1, DPYSL2, C1GALT1, RAVER2, TIE1, DTX1, ACSS1, KCTD5, TRPM5, ATL3, KIRREL1, SAMD4B, CNBD1, ZBTB2, RARG, IGFBPL1, SHC4, SH3BP4, ITGB7, FBXO17, CLPTM1L, DYNC1H1, CASQ2, NEURL1B, DNAAF5, VTCN1, C1orf54, PHLPP1, ZNF492, HPS6, INAVA, ADRA1B, LZTS2, MEGF8, ARL5C, PPFIA4, ZDHHC5, LGALS2, SLC10A5, ANKH, CDH5, ANK2, WDR90, ITPR2, SPATS1, PTEN, TENM4, CCND2, FIGN, IBTK, TDP2, KIF14, DUSP16, EFCAB12, SLC29A3, CFDP1, FOXK1, MPG, TSC22D1, CLASP2, SNX29, IFITM3, MMRN1, VPS45, USP30, OR1E2, OR10Z1, EIPR1, TSPAN1, ELMO1, TEAD3, LRP3, MYO5C, KCNIP1, LRP5, ARRDC1, AHDC1, LPIN1, SPEF1, SKOR1, BICC1, ATXN2, SLC38A2, SLC19A1, IGF2BP3, BARD1, FGF2, ATP6V0A2, KCNA3, ADCY4, SIGLEC15, PLXNA1, AATF, CHD9, NOC2L, SYNJ2, CCDC102A, AHRR, DOK1, PIP5K1C, ALOX5, GALNT2, PRDM8, MRPL16, NLRC5, IL36G, ZFYVE28, IPO9, ARHGEF3, PRDX6, ARHGAP20, SPTLC2, FLII, BICRA, XDH, CD9, WNT9A, ISL2, EFNB2, EVA1B, CIMIP5, TMEM120B, NNMT, CD1D, RHEB, TTYH3, BCL9, ABTB2, RAD21, CBLN4, EGR3, TAFA2, PRMT8, LPAR2, ADCY5, PECAM1, TMEM165, RIMS3, ECT2, GOLT1A, TP73, ZFPM2, TSPYL4, MCMBP, NOTO, ZFC3H1, CLVS1, KIF21B, USP25, WDFY1, FTSJ3, ABCA8, GNG12, RORA, TP53I13, DNAJC5, GATA4, EHD4, DIP2B, WDR72, NEURL1, CARD11, MEF2D, MYO1G, NANOG, STAT5B, TMEM37, ROBO4, CFAP161, S100A10, ROPN1L, FOXP1, ARHGAP18, ST6GALNAC2, ZFAT, C1orf21, TTC23L, NCMAP, AGTPBP1, N4BP1, ZNF831, NAPA, VWA8, CEBPE, HSD3B1, CCDC88B, SIPA1L3, BRDT, LRATD1, PER1, CLDN15, VWA7, CASR, CHN2, EBF1, RTN4RL1, OR5A1, LRRC58, CCNY, CD300LB, NMUR1, NFIL3, PITPNM2, PDIA6, DIP2C, HIVEP1, RPP21, CFAP107, LINGO3, SRSF3, SMCO4, LONRF2, PLA2G4A, ASPHD2, C1orf53, NR2F6, HOXC4, PFN3, KCTD10, HDAC4, NTPCR, AKAP6, VOPP1, TSPEAR, ZBTB7B, LMO2, LOXL2, PCMTD1, C19orf38, F2RL1, RPH3AL, POU2F1, GMPR, KIAA1755, CLDN16, ZBTB32, LRRC41, LGTN, ZNF395, WDR37, FAM91A1, MTURN, NYNRIN, SARM1, CHD7, SHF, SLAMF7, PCSK5, KLHL8, FRMD4A, DNASE1L3, LHFPL2, RAI1, DLK1, GRK2, ARMCX4, ANKRD30B, KIF13B, TOR3A, CLEC11A, ZFYVE21, TNXB, HGSNAT, C20orf96, NADK, TTC19, IRF8, LOXL4, STOML1, FHIP1A, HCRTR2, KCNK18, SLC38A11, GAK, DDX56, SMU1, WRAP73, ARFGEF1, UNC13D, IFI30, IQGAP2, SPATA2L, TIGIT, TGFBR3, SLFN12L, HEATR9, RACK1, ANKS1A, KXD1, DAPP1, PPM1F, CMC1, PDGFRA, PRPF19, NTN1, RFPL2, ADARB2, OCSTAMP, TRIM8, PKNOX2, SFSWAP, C1QTNF4, RNF112, SOD3, TNS1, ZNF792, MISO1, TRIM29, CHIT1, SLC25A15, ZCCHC8, RAB6B, KLHL6, TMPRSS13, KIAA0513, LINGO4, CYRIA, ANO4, CXCL2, WHAMM, NR4A2, RPS6KA2, LCT, PAK2, HPGDS, YPEL4, PPP1R3E, SLX4, KRT75, MYOG, SRPK2, FBLL1, NAGK, PSTPIP2, PTPRCAP, MAN1C1, ATP10A, PCBP4, PRMT7, SORL1, HTRA1, VPS37C, TMEM127, TRIM42, ZBTB12, CCM2L, MYH10, ZNF787, SWSAP1, TMEM132D, KLF7, MBOAT1, TAF1B, CTDSP2, SERINC5, NLGN2, CEMIP, HK2, S100A16, TRIM27, FGF11, CPT2, TUBB1, GRAMD4, PER3, FHL3, ILDR2, TGFBI, DCPS, CD160, KDM6B, CMIP, NIBAN1, BNIP3, PIMREG, TTLL5, FADS6, TMEM43, CALML3, ELFN1, FBXL15, PAX5, ARHGEF10, RCSD1, HRH2, CD6, IL1B, PIGV, KLHDC7B, TAMALIN, NYAP2, HTRA4, ASIC2, BLVRA, ALDH2, RAC2, QSER1, PLXNA2, MEX3A, LCP1, CAPN13, ABCB6, EGLN2, SYTL3, SLC25A29, IGF2R, BHLHE40, SGIP1, DOCK5, IRF1, RIPOR1, PPM1L, CEACAM16, MAP2K2, PELI2, AQP1, STAMBPL1, ERC2, SESN1, IFNGR2, HOXB3, RESF1, CRYL1, PLXND1, CPOX, LTF, ANKRD29, TOX, CLCNKB, CCL18, AMOTL1, USP43, ECE1, LMF1, NCLN, F12, MLXIP, CACHD1, XYLT1, JARID2, GLIS1, USP36, RHBDL3, R3HDM2, CEP72, CRLF1, ARHGAP10, RAPGEFL1, MERTK, COPG1, RAB19, FRYL, TBC1D23, ZBTB18, RAB3D, PRR15L, SASH1, OR5B12, H2BC5, IL10, CCDC8, TG, CLEC17A, LYPD6B, MMP14, UBXN2A, WDR45B, ST8SIA1, FILIP1, KNCN, CDC42EP3, TTC28, CLYBL, S100A9, ANKRD33B, PHGR1, UBE2F, RUNX3, SLCO2A1, NPLOC4, DBF4B, IL23R, TNF, NEK8, ZFPM1, TOR1A, KLHL18, KDM4B, ARHGDIB, PCF11, TPH2, MEGF6, MYO1D, PMVK, IHH, AVIL, OTULIN, UVRAG, ITPKB, CFTR, BAIAP2L1, TBL1XR1, PLD5, REM2, SLC40A1, COTL1, MAP3K5, PBX1, CARHSP1, ZSCAN16, KRT38, BCL2L15, VARS1, FOXG1, SNTB1, KLF5, FLRT2, ZHX2, B4GALT5, AGBL3, RPS6KB2, ALPK3, NAV1, BAZ2B, ROGDI, IGDCC3, FOXO1, UBAC1, ERI1, MLLT1, DEDD2, PRKCH, PAFAH1B1, CAMTA1, GGTA1, PLXNA4, PHF13, PGPEP1, SGK2, POU6F1, HOXB2, BTD, SHANK3, ZSCAN9, MPP2, NOB1, CREB3L2, AIM2, GBP2, ZNF625, RADIL, FAM219B, CD302, RBFOX3, EPS15L1, ESRP2, FUT4, SLC9D1, SDK1, GIPR, B3GNT7, TBC1D16, GRM4, APOBEC3B, MAP7, BCAT1, NYAP1, FAM167B, UBALD2, RGS6, UTRN, AMPD3, IRF4, CRIM1, DLEU7, KIAA0753, H6PD, KLHL30, EBPL, SHANK2, NIPAL3, SATB2, FRMD6, TM4SF4, BSN, KAZALD1, GNA12, PLEKHA6, HAPLN4, RXFP4, CD1C, HOXB4, WFDC9, PAQR3, SNX8, SLC6A7, PLD2, PRDM11, RAB38, SLC43A2, TSC22D3, CNR2, CDK2AP1, LTBR, ARNT2, MACROD2, AIP, MT2A, KCTD12, CLIC1, ZNF418, SCAND3, ADGRD1, FASLG, GAS7, KLF13, CLN5, C3orf18, RSPRY1, PLEKHA7, DEFA6, RB1, MCOLN2, C6orf132, IFFO2, PRKCA, RFX1, IWS1, ANKRD40, PCNX2, GLB1L3, JCAD, CARS2, USP35, TMEM273, OR10J1, SOAT2, IRF2, ONECUT3, LBH, AK3, DHX58, PTGER4, LRRC47, FAM169A, TK2, NTNG2, ALPI, PCDH17, IKZF4, UQCC4, PRAG1, ZBTB7A, DHRS3, THBS4, RTP5, CHL1, KIF26B, GAL3ST3, TCEA2, SLC7A14, EPN3, SLFN13, ZNRF2, VPS37B, ZNF835, LMX1B, DBP, KCNE1, ADORA2B, LRPAP1, ZNF704, GSTP1, ZSCAN12, VASP, TEF, CD70, ARID5B, ASAP1, CPNE5, NKX2-3, VASH1, LASP1, DGKI, ZBTB47, SLITRK3, SH3BP5L, SPSB1, LIAT1, FGFBP1, ZNF606, CCDC12, AMBRA1, MDFI, KDM1B, TNFAIP3, CBFA2T3, PLET1, WDR73, B4GALT6, FITM2, SH3TC1, SUFU, SGTA, SLC25A30, NR2C2, NTHL1, PYCR2, ALOX12, TASOR2, CREG1, CXCR5, STK40, NXPH4, SMCO1, PNOC, FCHSD2, STK10, IL22RA1, RORB, CAMK1G, ADAM32, CD2AP, TMEM63A, UBR4, F2R, NDST3, CDH1, MSX1, TBC1D14, HLA-DOB, GFOD1, JAK1, SLC15A4, FAM78B, PRKRIP1, GALNT6, PXK, CA9, NOL4L, LHX9, CHRNB1, SPNS2, SLC25A41, SKI, ZNF69, NHSL3, SRP68, NADSYN1, TRIM40, PRIMA1, ZFR, DAB1, LPIN2, MNT, DOK4, SSBP2, MKX, CRTAP, ZNF300, MXD4, ULK4, SLC12A7, COMMD3, KCNH3, WASL, GPR139, PCNT, TRIM46, ADPRH, ARHGAP21, ARID3B, OR2H1, ZNF423, DENND11, RCOR1, PIEZO1, FLI1, AJUBA, RAPGEF4, CUX2, ACSM1, LRRK1, MBOAT2, TMEM39A, HEXIM2, ERN1, ABHD4, SLC25A23, SIK3, SLC17A9, TAF4, HYCC1, CABCOCO1, COX4I2, DENND3, ITGB5, TRIO, DUSP2, AHCY, STUM, TMEM106A, IFI44L, NSMCE1, NRIP1, ATF7IP, SDCCAG8, CCNL1, LDB1, MGAT5, HSD17B11, FBXL18, CERK, CAPN5, DGKE, PCDH20, ELMOD2, SIAH2, RBM33, GXYLT2, ZDHHC23, RFX7, MLIP, SPIDR, COL9A3, SCUBE1, GLI2, CCR1, SLC25A12, TRA2B, GBE1, OSBPL6, ARF5, BFSP2, ADORA3, ANKFY1, GALNT5, KIAA1549L, TUBGCP6, CCDC88C, ACKR3, AFF1, AKAP5, EFCC1, ZMIZ1, PDZRN3, HECA, PGD, STX1B, TXNDC11, CDC42BPB, MAPK13, ANKRD11, IFNG, MATN1, LDLRAD1, PRM3, CRTAC1, RETREG2, POLK, GYG1, NOD1, RAB31, CST6, HOXA9, ARMC9, LETM2, BLTP3A, NTAN1, COL5A1, ST3GAL2, CAVIN1, MFHAS1, PDE7B, PRKCE, CDC5L, KCNT1, MAML2, TTC7A, SWAP70, MAP3K6, PTGDR2, MEGF11, EFNA5, PPP1CC, CNNM4, SLC25A24, ITGA8, ZNF598, FOXJ3, NECTIN4, CPLX2, CIITA, OAT, COX10, RUNX1, FLT3, SKIDA1, DCAF5, TOPAZ1, FARS2, VPS37D, PGLYRP2, ABCC12, LRIG1, TECR, TRERF1, NEDD9, SCAF8, HSD17B8, LAMB4, SLC16A7, UBR1, UBIAD1, CHIC2, GP9, PELP1, TNS3, MYO10, COBL, ZNF518B, TFAP2A, PHACTR1, SMIM11, GASK1A, BANF2, TAS2R38, ALKAL2, STOX2, RXRA, DNAJB6, TBX21, THSD7A, GREB1, ZC3H18, BRF1, MTHFD1, EHF, AFG2A, HMX2, RNF144A, ETV6, DUSP22, ZNF496, PPM1H, CLNK, OPA3, CD248, ABRACL, JAZF1, PAPLN
